Source: Rummagene, which extracts columns of genes from supplementary tables. Genes are given as human symbols even where the study used another organism, and not in the table's order.

Genes (15): SOX5, MBP, BMPR2, GFAP, OLIG1, MAG, APAF1, PTEN, PLP1, GJC2, MOG, CSPG4, OLIG2, STAT3, GJA1
Column: v1.xml-Table_2-Unnamed_0

Paper: PMC5610939
